Paper: PMC10056037
Gene lists read by software from the paper's tables and supplementary files (Rummagene). Names were converted to human gene symbols, whatever the organism studied; row order is not kept.

Column: pharmaceutics-15-00954.nxml--Formula
Caption: PEs explored. Twenty formulations were prepared with different levels of variables as presented in **Table 1**  The results of dependent variables of the prepared liquid crystalline nanostructures formulae based on the D-optimal designStabilizer Amount (mg)F1F2F3F4F5F6F7F8F9F10F11F12F13F14F15F16F17F18F19F20
Genes (11): ATP5PF, F10, F11, F12, F2, F3, F5, F7, F8, F9, MAMLD1
